Paper: PMC12892921
Source: Rummagene, which extracts columns of genes from supplementary tables. Genes are given as human symbols even where the study used another organism, and not in the table's order.

Column: jciinsight-11-190445-s263.xlsx-Tabelle1-Differentially_expressed_genes_in_iNs_between_people_living_with_HIV_PLWH_and_without_HIV_PWOH
Genes (24): COL23A1, TFAP2C, RPH3AL, SORCS1, ALDH1A1, DPP6, FOXL2NB, TRIB2, DOC2B, SLC16A3, FOXL2, ZMAT4, OLFM3, FSIP2, LOXL3, TESC, CCDC188, ASIC4, FSTL5, COL11A1, SLC6A6, PLD5, ENPP2, IFI27

Column: jciinsight-11-190445-s264.xlsx-Tabelle1-Differentially_expressed_genes_in_UNA-fibroblasts_between_people_living_with_HIV_PLWH_and_without_HIV_PWOH
Genes (2040): SIX2, KRIT1, DUS1L, SLC43A3, RCC2, CAPN5, ACAT1, HMGCS1, PPP1R7, CHD7, GLS, ZNF416, FOSB, TMEM132D, DUSP6, A4GALT, TM7SF2, PARD3, CCDC89, PPOX, SASH1, KIF15, MDFIC, DHPS, MANSC1, ASPH, EDN1, IL18BP, SPR, GJA1, RRAS2, PCYOX1, CORO7, CLCNKA, GLI3, MAD2L1, MSC, HECW1, NBPF15, MBP, GTF2IRD1, OGT, TEX29, SNAP29, DBP, ADHFE1, HYPK, DOT1L, CATSPERG, ACSL4, HJURP, LRRC37A3, COL5A2, ANO6, SYT12, C3, C9orf40, HRH1, UTP25, SPIN3, U2AF1L4, TRABD2A, GLI2, SCHIP1, PIGL, IFT27, IPMK, MNMIP1, BLM, GRIN2D, ANKS3, CSRNP1, PRKAB2, ZNF500, KIF13B, IFRD1, TUBB4B, SPRY2, S100A2, CTIF, SDCBP, PCDHGC3, TXNRD1, GAMT, XTBD1, PTTG1IP, CMC2, NDUFAF7, SPATA6L, CLTCL1, NCKAP5L, APBB3, MCM10, PRLR, ECT2, THY1, URB1, CES4A, ZBTB42, LHFPL6, ZNF224, CCNB1, ICAM1, PIGA, HIGD2A, DHRS7B, NPDC1, GARIN1A, AIDA, C5AR1, MYH2, STEAP4, CNST, CCDC102B, CDC25B, ARHGEF9, IL15RA, PROS1, KHDC4, JAG1, FBXL22, LUC7L2, NOL12, FBXO43, VAT1L, GPCPD1, TSPAN14, STPG1, CNN3, GAS2L3, SLC22A23, KCTD15, CHFR, PAXX, ABCA2, BHLHE40, KPRP, ENOX1, CPSF4, MIA2, KNL1, PKMYT1, SKIC2, IER3, PLCB1, JPT1, ZNF419, EHBP1L1, ARHGAP11A, CHMP3, PARP12, QPRT, IRGQ, KLHL30, HSPA9, SRPX, SLC25A25, AIF1L, FAR2, PXK, M1AP, SIPA1L1, MYL6, GDE1, TMEM190, GARRE1, FBXO41, HACD2, SERPING1, NTPCR, DTYMK, RIPOR3, ANKRD28, RAB38, CDC6, TMEM130, RPS6KA2, CBX4, PRKG2, CCPG1, SORCS2, OSGEP, DENND1A, LCAT, ANGPTL2, TIFA, FAXDC2, RAB9A, RNF215, HAS3, TVP23C, OAS1, ADSL, AKAP5, WDHD1, TSPYL2, HACD3, FNDC10, DDX60, UBAP1L, INSIG1, PFDN1, YIF1B, RRP12, NR1D1, LUC7L, LGALS1, EPHA2, CUBN, WDR62, FKBP11, STAT4, HOXD13, E2F2, AKR1C1, SPINT2, PPTC7, MAPK8IP1, CENPU, PTGFR, ZMAT4, NCAPG, VARS2, INA, UBE2D1, VCPKMT, MISP, NR3C2, N4BP2L2, RHOU, DMC1, ACADL, TNFRSF21, MRC2, LPCAT2, CEP15, ABCA8, HES1, UBALD2, NEGR1, P2RX7, GALNT3, FAM228B, ESCO2, FMO3, PSMA2, CD81, GADD45B, MYL5, ATF5, ARNT2, MANBA, ITGA9, C1QTNF2, SNX7, RSPO3, CAST, AEBP1, RAB3B, ANKHD1, CYP7B1, PBK, PLEKHA5, TRIM52, RNF182, CDCP1, C1orf21, ZNF281, CREBL2, P4HA3, TP53I11, FHIP1B, C11orf87, CD47, ZC3H12A, HYI, MAMDC4, CDCA4, SLC66A3, RALA, DPF3, VGLL4, PTPRG, UBL3, STXBP6, ACTC1, IRX6, RNF157, KRTCAP2, LIPA, DNAH10, HS6ST1, AFAP1L1, JPT2, TTLL3, IFI44L, HMGB2, IFIT3, INO80C, NAP1L2, ALDH1A1, SBSN, SGO2, PRTFDC1, MAFK, RSKR, ATAD3B, NUPR1, LTBP2, PTGS1, COX16, HDAC1, JCAD, CLDN23, POLR1G, ZNF335, SLC45A1, ZNF862, VCAN, DLGAP5, CIITA, B3GAT3, CDCA7, HLA-E, TRIM69, ACOX3, HMGA1, CNTNAP2, EMC10, GINS1, DIAPH2, PAM, TGM2, CACNA1D, PPP2R3A, CHD4, PCK2, RHOF, LTB4R, ERBB4, LRRC2, MZF1, ANKRD24, C3orf80, DNM1, ZNF503, QDPR, FAM20C, ARMC5, ADRA2C, HGF, ACP5, RMI2, CBR3, BAG2, PSG5, ZBTB33, VWA8, NRP2, ARHGAP6, KCTD4, SMAD7, IL1RN, HAND2, RIMKLB, HDAC6, BTN3A2, HMGCR, CDCA8, PKD1, SEMA3E, ARHGEF19, LSS, CCDC18, RGMB, ZMAT5, DBNDD1, PRXL2B, NOD1, TRAF3IP2, PPP1R13L, CCDC40, PRPF3, MELK, SNX6, UBE2L6, FEM1B, SCNN1D, ZDHHC20, SHANK2, STAG2, CDT1, TCF19, HS2ST1, GNA14, IDI1, EME2, PSEN2, EXO1, QTRT1, SLC22A15, ARFGAP1, ZSCAN23, WDR76, CENPA, PLK3, CHI3L2, CLHC1, SOX9, TULP4, SLC7A6, PDZRN3, MAP2K6, DET1, CNTLN, CSNK2B, MYLIP, MBNL3, DTX3L, HOXB3, KCND1, HMMR, ANKRD6, SPATA13, PPIL2, GRIPAP1, APOLD1, FREM1, RASSF8, ABCC3, CPXM1, MST1R, PKIA, CDC25A, NPIPB3, ETS2, MAP7D2, BTN2A1, HYAL1, GOLGA6L9, DHCR7, TOB2, PGR, LAMA4, SLC16A7, GEM, TMEM267, ERG, ITPR1, PXDC1, PLEKHH2, LRRC56, ZNF75A, SASS6, ZNF486, GPSM2, RGS17, CREBZF, TTC14, DBI, PTPRO, CDCA2, SEC14L5, CYB5B, SLC17A7, PCLAF, AOC2, SHISA5, NHERF1, EPHB4, LEPR, CASP10, SIM1, TRMT13, GTSE1, POLR2J2, SP3, TK1, CCNG1, GBA2, TCF21, C4orf46, CSTA, OSR2, UBE2G2, BMPR1B, TMDD1, PDLIM7, SAMTOR, LDLRAD3, SYNGR1, RRAD, PRR19, PEDS1, ID3, ACER3, SLC22A4, MCM4, PHYKPL, AVIL, CD36, BHLHE22, TSPAN12, SRSF11, UACA, RARRES2, DHCR24, PGAM2, CA5B, TWIST2, KLC1, S100A6, ZNF841, SEC14L4, CALCRL, ADIRF, TOP2A, PRDM1, EFHC2, POLE4, RAB7B, LACTB, AARSD1, STON1, YARS1, DOCK3, FAM89A, CDHR3, NUDT21, SLC27A6, RANBP3L, SNED1, LENG8, ARHGEF17, GOPC, C17orf75, GOLGA8B, GINS2, CDCA7L, RSRP1, GPR137C, ADM, MAPRE2, ZNF641, SMYD2, HSD17B7, RAD51AP1, LRRC75B, NISCH, PARP9, DOCK2, CPNE8, IL7R, SOD2, MNS1, ADAM11, IL6, ANKZF1, RAP2A, TBX5, CLIP2, PPFIBP1, TLL1, MATR3, CIT, IER5L, ZNF521, EIF2AK4, SERPINB2, MLXIP, TNS1, SMIM14, B3GALT5, CTSC, RND2, LTBP3, ZNF839, CKS2, YJU2B, NCS1, KIF22, ANKRD2, EPB41L1, ADGRB2, TDG, SRPX2, ACOT2, ALKBH6, PHLDB1, ARHGAP9, SNAI1, CCL8, RFC5, SFI1, CARM1, LRRC8C, ZNF408, B4GALT3, ST6GALNAC5, CNTN3, NR3C1, SPHK1, GALNT10, SUV39H2, PPARA, ZNF417, KIF20A, TRNP1, ARL6IP5, TNFRSF1B, GIPC2, ABHD4, CTNND1, POGLUT3, TPK1, ABLIM3, ADK, SCO1, ST3GAL3, PKIG, CDC42SE1, CSRP1, GLUL, PLD1, GALNT13, LMBR1L, ACTN1, DCLK2, NSDHL, SMAP2, RNF207, CCNE1, FANCI, ERCC6L, MGAT5B, KRT7, ITGB7, GALNT5, ZNF471, ACE, CDC25C, CRLF1, TMEM171, SAP30L, HNRNPA1L2, SAA1, SPAG5, TBX3, DYNLRB1, OSR1, UBE2E2, CFP, PTTG1, ANKRD10, RRM2, CEP78, MAN2C1, CCDC92, ABHD18, MSMO1, CPED1, CLASRP, TMEFF2, RCAN2, CA12, LASP1NB, RBM39, DDIT3, H2AX, ELFN1, AMIGO2, LIPC, VLDLR, VMAC, LONRF1, SCARF2, FOS, TAF10, MSX2, TP53INP2, GLUD1, TONSL, EIF4A1, VAV2, FLYWCH1, NAPB, UQCC3, APBA1, GIGYF1, TAB3, GABBR2, PLPP1, CRYBG1, SLC27A3, MREG, RAB42, MAPKAP1, ADAM12, RUSC2, EGR2, AMD1, ARRDC3, MIS18A, WDR6, RIBC2, DPYSL2, MGP, BTG3, MEST, KLHL29, FLNB, MYH10, OSBPL9, APOE, CLEC2B, FRAT1, PIP4K2A, MAFB, RIMS1, C1QTNF1, SOCS5, SCRN1, GPAM, SLC25A4, SELENBP1, IRAK2, POLR2J3, SULT1A1, MAFG, ZBTB18, FYCO1, CSF1, GADD45G, TNXB, TMEM98, GPR173, GABPB2, SORD, S100A4, TPX2, ST8SIA6, ATP13A1, SQOR, NTAN1, HEATR5A, COTL1, XRCC2, TES, KANK1, C10orf105, CHCHD3, TTK, RASL12, NIPSNAP1, ULK1, BTAF1, KIF6, CRYZ, TRAPPC14, SOCS3, TMX1, MAGI1, SNX25, TMEM140, PYCARD, LMO4, DHFR, RARB, AK5, EEPD1, MVD, MAP3K8, NDUFAF5, PCYT2, RASAL2, FNBP4, PEG10, TMOD2, KREMEN1, NEURL1B, CNTNAP1, PHEX, ERG28, S100A10, GGT5, SLC18B1, ALPK3, CDKL1, PRKCE, AVEN, CENPW, PDCD1LG2, ST8SIA2, BTBD19, MIF, CBX8, OSCAR, ZFC3H1, EGLN2, MTSS2, ANKHD1-EIF4EBP3, WBP1, IRS1, F10, TTLL11, ATP6V0A1, CLIC6, AMER1, TACC3, RND3, IL18, SECISBP2, ERGIC1, MRI1, CD109, MTUS1, MRPS6, TSPAN5, SKAP2, STK32B, EMP3, ADAM33, ANK1, BGN, FAM111B, BUB1B, CALCOCO1, STRADB, REV3L, TMX4, KIF18B, COL11A1, MTHFD1L, MAP1LC3A, MFSD6, FGF5, TSPAN9, CCNL2, IFFO2, RALGDS, PSMB8, TSPAN2, CARHSP1, STX16, MBD4, RBL1, VILL, IRF2, HOXA11, KCNS2, KIF20B, SYVN1, TYRO3, OSBP2, CGAS, LRR1, ZNF395, SYDE2, LDLRAD2, IQCJ-SCHIP1, CDCA3, NT5E, MECOM, GPC4, PARPBP, TRERF1, HOXA3, GNB3, CLK1, MAP3K5, GPD2, ATF1, CASP1, PBX3, SLC16A2, OXTR, CHD5, PLCL2, PRKD1, PICK1, USP1, PXYLP1, HYLS1, LIMK2, ACSS2, SMPD3, BIRC5, ANAPC2, APOL3, RABGGTB, STEAP1B, SPRED1, ZBTB40, NCAPD2, SQLE, HCN2, RETREG1, MARCHF3, KIF11, TMEM132A, NCAPG2, MYOZ1, ZFYVE27, GLCE, HOXD4, RAP2B, SDR39U1, ASNS, RPP21, ZNF577, DRD1, ADORA2B, CFB, ANLN, PEAR1, TFDP1, CCBE1, CALML6, MYH3, DNAJB5, TMEM123, WASF3, RIN3, SSBP2, CKAP2L, DXO, SACK1D, EMP1, BEND6, CD7, ORC1, SLC5A3, CCN5, FNIP2, MMP16, ID4, ZBTB5, EIF4E3, SDC2, ZBTB37, NUF2, DYSF, PLK4, DBN1, ZFP57, SETD6, ZXDC, PCSK9, FYB1, ARHGAP28, ZNF792, SERPINB9, E2F1, PATJ, ZNF436, RTN4RL1, KCNJ5, FBXO5, ELK3, UBE2V1, AXIN2, PUS10, PKD1L2, RILPL2, CCNA2, FAM227A, ANKRD35, DOK1, SLC44A1, COL5A1, CTSS, IL17RB, HDGF, ZNF594, PITX2, TUBE1, SNX10, ANKRD44, NAGA, TBC1D4, CACHD1, DAPK2, BZW2, FLOT2, PDE7B, CENPM, C1orf52, MNT, SCD, ZNF367, RNPC3, BATF2, ZNF331, PKDCC, MMP27, NRBP2, INHBE, BEST1, MKI67, SLK, FBLN7, CTSL, CNNM4, SPOCK2, HCN3, NRM, ENOSF1, BDH2, ERN1, PDE6D, ELMOD3, SLC25A45, NCAPH, NDC80, LDOC1, TSNAXIP1, NKTR, BCL7A, TGFBR3, GPR135, SCN1A, PSME1, ESPL1, ACKR4, STK3, FUT8, ZNF343, WTAP, HLA-C, MYOM1, BCHE, F8A1, SLC1A5, NEURL4, GLDN, APOBEC3C, EBPL, PLPP5, PABPC1L, SMIM29, CLASP2, ZNF354B, KIF21A, WARS1, KITLG, MFAP3L, ATAT1, CYP2R1, PRDM8, ZNF814, XDH, SMIM3, TMEM53, HOXD3, RPL22L1, DYNC1LI2, MRTFB, HYOU1, ZWINT, PIGG, RBP1, BIRC3, RALB, CDC20, FZD8, ZNF561, TIMP1, NDP, BTBD1, EXPH5, ZNF83, DNAJC17, NHSL1, IL17D, POC1A, C5AR2, CDH8, APOBEC3G, C21orf91, LCE2A, PSMA6, MX2, SKA3, DIO2, CDK5RAP3, CALHM2, TMEM132B, CAT, RGS16, CDK15, TSKS, NR4A1, DCN, HERC5, RNFT1, AKR1C3, COL8A2, EDEM1, ERV3-1, TRIM39, IL6ST, INHA, SHCBP1, TROAP, SLC25A1, STK32C, GIMAP2, DUSP10, ARSB, SKIL, GARS1, STUM, STK11IP, NUDT7, SH3D19, FCSK, CAPS, CLCF1, SPACA6, HSD3B7, WNK4, IRF1, MOXD1, CENPH, E2F8, SV2A, ZNF169, SELENOH, MAB21L3, TRIP13, IRS2, CD83, PDCD6, DUSP28, GRK5, IFITM10, EXTL1, NTRK2, STMN1, NYAP1, MIMS2, WTIP, ADAM9, TMEM150C, EPN2, LMNB1, TRIT1, KCNJ12, BTBD2, S1PR3, HSPG2, FGF7, ZSWIM4, LGALS3, PMPCA, INAFM1, MAPKAPK3, AGAP9, PSME2, CERS5, OSBPL1A, MLLT11, POLD2, ARVCF, CENPI, LDLRAP1, PHKG1, ERMP1, MYOC, REEP6, ARFGEF3, LYSMD2, KCNE4, CSAD, DENND4C, ARHGAP29, SLC16A6, PCBD1, ADCK2, MXRA8, TMEM268, FKBP1A, CAPRIN2, CREB5, POLD4, FSTL3, SUSD2, NPTX1, FNDC1, PPP2R5A, PLAGL1, EOGT, CILP2, ELF1, NUDT1, PDGFRA, BMAL2, VCF2, IDH1, KLF2, TFPI, CENPF, SMC2, FAM221A, C1orf115, IFITM1, TKT, LMNB2, WHR1, FAM20A, BUB1, MARS1, SYNDIG1, GDF5, PVR, SLC2A11, APH1B, TAPBP, CENPX, EHD3, H2BC4, TBC1D5, CDCA5, SALL2, GALNT1, ZNF783, BBS1, LPIN1, C13orf46, TRMT2A, IFNE, C3orf18, PLIN3, TECR, ZNF773, SPC24, POLM, CLSPN, TMTC4, GABRE, FOXQ1, ZSCAN9, AASS, CYYR1, MCM2, PLSCR1, GPR162, TSPYL4, CARD16, PAWR, ECE1, SLC35A3, LAT2, KIF4A, FAM193B, PPT2, ADCY1, MDM4, TRAF5, PER2, PANK1, LY75, APOL6, E2F7, SPPL2B, TMEM229B, RCC1, MT1E, DMWD, TRAF3, HSPB1, PRR15, ZNF300, LGALS4, ZNF385B, TBCE, ICA1, CYB5A, ALDH7A1, TRIL, UBE2C, AKR1C2, CCL2, MFGE8, ICMT, IQGAP3, VMP1, UBE2T, APIP, DCAF8, ANPEP, CLK2, MYOM3, IFIT5, TRIM47, EPHA3, RIN2, MMAB, IL18R1, PLEKHG1, TICRR, SEL1L3, NECTIN4, KIT, TSC22D3, GLIS2, TMEM97, NBL1, PHLDA1, LPCAT3, AKR1B1, RGS20, PAG1, MBD6, MEF2D, LMNA, FAM131A, POLR2L, ZNF763, CDC42EP4, ADAMTS8, GRAMD2B, SAMD3, ACAT2, SPSB1, ZNF846, SORBS1, GOLGA8M, CLCA2, KCNK2, AARD, SAPCD2, PARP1, ADGRG1, TMEM234, GDF15, CCDC9, S1PR2, MATN3, ATP10A, ATP2B4, GZF1, ARHGEF3, SH3BP5, DPP4, RAB6B, TMEM38B, IL17RD, C11orf68, UQCC6, TANC2, TRIM9, PFKFB2, SGCA, PPL, ASPM, CHDH, CCNE2, AMY2B, ZNF460, NFKBIZ, HECTD2, CDX1, IL12A, DNAH11, TMEM87B, C1orf56, PRICKLE1, CDH10, CNPY2, CXCL6, PDLIM4, SESN2, PPP1CC, KLHL17, NXF1, SEPTIN3, ANKRD33B, ADAMTS4, TEX22, ERVK3-1, CD44, NOVA1, ITPRIPL1, BRINP1, ZSWIM6, VAMP1, SALL1, CSKMT, FABP3, CFAP44, SNRPN, PTPRM, MOCS2, PPP1R14A, ITPRIP, LY6K, RAPSN, SDHA, NHLRC3, CRY2, ANKRD37, GET4, PANX1, OGA, TFAP2C, TDP1, RNF114, CD302, RBPMS2, OGFRL1, DEPDC1, RUFY3, DDIAS, PODNL1, PDGFRL, RBM47, DUSP16, ORAI3, LONP1, B3GALT2, APOBEC3F, MLLT3, L3HYPDH, POLQ, FANCA, EN1, BRCA1, UBASH3B, PTPRB, BAALC, CCNB2, NECAB3, GPHRA, UNC13A, PSIP1, SKA2, SNURF, CRYL1, ASF1B, DHRS3, CBLB, TMEM59L, CCN2, CERS1, CASP12, NEIL3, RAB27B, CDR2, SIPA1L2, MYH8, UHRF1, PAQR4, CDKN2C, NALCN, FRAT2, ACO1, SOAT1, C2CD2, BMPER, NDRG2, POLE2, KCNA3, POLG2, LDLRAD4, STK17B, WIPF1, NRDE2, SYNE3, CAMK2N1, LIF, TRMT2B, CD82, CRIP1, TXNDC12, STT3B, ASPSCR1, FIGNL2, WSB1, ARHGAP22, NTHL1, NME2, E2F5, EPSTI1, HNRNPH1, IFI16, VAMP4, NPIPB4, GABBR1, MUC1, CCNT2, SS18L1, BMP1, TMEM158, TMEM170B, RTN1, NRXN3, FN3KRP, ACAD11, SCN1B, TUT1, RFLNA, L3MBTL1, UBE2E3, LRRFIP2, NOP2, SRD5A2, COL6A6, ZNF230, SAMD11, TYMS, VEZF1, MICB, ALDOA, DZIP1L, BCAS1, RCAN3, ZNF277, GTPBP3, CLDN11, AGL, SORBS2, NARS2, PIGZ, AHR, PCED1B, KCNIP3, SPC25, MYBL2, RFWD3, KCNJ2, ATG16L2, MRTFA, SEMA7A, HOXA13, RGS10, PAQR5, CLIC3, RXRA, NPIPA1, ABTB2, GTPBP2, CEP19, HOOK2, COL12A1, LIMS2, HLA-DPA1, SMCO4, KAT2B, TENT5C, MOGS, USP13, ZNF135, CCDC125, ALDH3A2, PRNP, MVK, RAD51, MAN1B1, SLC43A1, PC, HPCAL1, HAPLN3, MLPH, CENATAC, ARRDC1, CCDC57, RAB3D, SH3PXD2A, NPTXR, SEMA3A, CHPF, RBM43, INKA2, DMTF1, GNG12, PLAAT3, PCBP3, ADH1B, CEP55, RCAN1, RIN1, THUMPD2, CNRIP1, QRICH2, NNMT, POLA1, KANK4, ATP13A2, IFIH1, IVNS1ABP, ATP10D, TCEA3, SNX29, KCTD3, PARP4, EBF3, RALGPS2, BNC2, ORMDL1, BHLHE41, JADE2, ACVRL1, MXD1, TGM1, RDH10, EEA1, ZFAND5, MMD, SEPTIN9, TMEM161A, HMGN3, CDON, STN1, CEP68, IDUA, GPRC5B, HASPIN, RAB24, RFC2, PSG2, COL16A1, RFX8, HECW2, SLC36A1, AMPH, EFCAB13, THBS3, MSH5, LIMA1, ACKR2, COXFA4L2, VPS13A, APOD, PDLIM2, KCTD13, CHEK1, MYOCD, RAP1GAP, PNKP, PAX6, PHACTR1, RWDD3, DSEL, NECTIN3, SUSD6, DCLRE1B, STRIP2, SYNE1, FGF14, SMARCD3, HOXC5, MPHOSPH6, COL13A1, IL6R, NOG, FOXL2NB, ABCA3, VWF, BACE2, NUDT12, GALK1, KLHDC4, TPD52L1, ANAPC13, NOL4L, TTC13, IL11, NDUFV2, NAA10, SLC1A2, SEC31B, IGF1, PIK3R1, CLIC2, VIM, BLVRA, AXL, EIF5A2, ANKRD1, HIBADH, PSMC3IP, ABCC6, HSPB3, REXO5, FERMT2, JMJD6, RIDA, GPER1, THSD7B, BMERB1, CIP2A, CAVIN2, APCDD1, RNF144A, PRKCA, FANCD2, ITGA11, MFAP2, FOXC2, HERPUD1, CCDC142, ZDHHC2, CDC45, PPP1R12B, PSMB10, ENO3, RXFP1, ZNF580, CPVL, ZNF154, EPHB3, RTKN2, PI4K2B, FMO1, FZD4, COL10A1, NFYB, DHX34, SHOX2, PRDM16, P3H1, SLC25A37, OAS3, RAPGEF1, AURKA, ORAI1, ATG4D, SCRG1, FOXF2, TP53I3, FDPS, CDK1, MAP7, MYH9, PIP4P2, HKDC1, FBXO46, FBXO32, DEPDC1B, HCFC1R1, RAD54L, PRR11, CD200, KIF14, INTU, FOXM1, B4GALT1, FHOD3, DACT1, SUCLG2, TTC7B, ZNF699, RHBDL3, EBLN2, HSDL2, ARRB1, SGO1, HTR2A, FSCN2, INSRR, NPIPB5, PIMREG, IL1R1, NPAS1, MYH1, CAVIN4, TXNIP, PRELID3A, AOX1, PLEKHG4, EML1, ROGDI, PDP1, CDK5RAP1, SYNE2, ZMAT1, LMNTD2, CENPV, TAF5, MSS51, PGM2L1, MITF, TNIK, MYO16, BORCS8, PHF19, SEMA5A, ELN, ADAM10, CILP, PCSK1N, LIMCH1, SCD5, GTF2F2, NCKAP5, MCM3, ZHX3, WWC2, TUBG1, CNN2, CKAP2, NPR3, NHSL3, KHDRBS3, FGD4, CDKN3, OLA1, ARHGAP32, SPICE1, PRSS53, STAMBPL1, MAN1A1, MN1, PNN, ITGB2, FEN1, RACGAP1, RECQL4, MMP1, RSRC1, STYX, PSG7, ULK3, MRGPRF, LDLR, CHAF1B, TM4SF1, MTCL1, CLMP, INSYN1, SIDT2, FADS1, NPEPL1, COL6A3, ATAD2, LCE1F, SAMHD1, STK38L, LHPP, PLEKHO2, NOX4, SH3BGRL3, SOX12, ZNF276, CPPED1, B2M, NTN1, CETN2, ZNF805, GRM1, LYRM7, ARHGAP31, GRIA1, SEPTIN1, PCDH9, SLC9A9, ABHD17C, AURKB, RBM25, PSD3, TMEM150A, NPTX2, NRCAM, CFAP96, SNN, ARHGAP18, MFAP5, CENPK, SECTM1, SELENOP, PLIN2, CYB5R4, CORO2B, TRAF4, SLC25A23, PCNA, CDKN2B, SKA1, DMAP1, SVBP, YWHAQ, BICRA, ENC1, EXOSC6, ZBTB25, MALT1, CTPS1, PROSER3, ZWILCH, ENPP5, SRGN, DNAH1, RPAIN, HMGA2, PER1, LITAF, ZNF432, PRXL2C, METRN, FDFT1, OLFML1, DCBLD1, ZEB2, CDH2, ITGA6, PRPS2, NEK2, HOXD10, ACKR3, ATXN7L1, TTC39C, PI16, CEP95, COMP, ZNF155, LY6E, HMGXB3, CLEC3B, AP1S2, NMI, PACSIN3, TGM5, PTS, TCF7L2, KIFC1, TMT1A, ROBO1, MAPT, MCM5, KCNK6, TALDO1, TMEM35A, MYD88, DTL, DGKH, CENPE, SAXO6, TMEM200A, ITGB5, MAST2, EFNA5, TUBGCP6, CFAP58, PRAG1, FIGNL1, SH3KBP1, HAUS7, TPM1, CCNF, CCDC154, CACNB4, MAPK8IP3, DYNC1LI1, WEE1, GALNT14, RHOBTB1, SLC19A2, PWWP3A, ADAMTS10, RMI1, VEGFA, PTK2B, CNIH3, DCPS, VAT1, EMILIN2, PSG1, EGFR, GALNT15, HLA-B, S100A3, ATP1B1, MATN2, DENND2D, TAGLN2, HACD4, WDR45, DDX60L, CTH, LUC7L3, TINAGL1, SPATA6, APOBEC3B, ZNF345, NUAK1, DENND2A, ZRANB2, OAS2, SLC22A5, OSBPL5, LRCH2, ZNF618, IGFBP4, CDC7, PDLIM5, TRIM21, ARID5B, PGRMC1, SULF1, ESPNL, LCORL, LRRN4CL, CFAP70, GBP5, TYK2, CAV1, PSMB9, C1orf198, PJVK, ZNF789, TREX2, AKR7A2, KLC4, SLC3A2, PLEKHG2, ERRFI1, TMEM120A, HELLS, SERAC1, PTGIS, LAMC3, DVL3, NUDT15, TMEM259, PLK1, D2HGDH, JPH2, ITPKB, FOLR3, SEC61A2, CEP131, TLCD2, PALM, STRADA, TIPE1, NOL3, SMKR1, SLC49A3, ZNF69

Column: jciinsight-11-190445-s266.xlsx-Tabelle1-1st-order_intaction_partner_of_the_29_differentially_expressed_genes_DEGs_between_PLWH_vs_PWOH_iNs
Genes (450): STRBP, BCLAF1, SF3B1, DPP7, TRIB1, FAM9B, ISCA1, PLA2G4B, BTRC, HLA-B, HDAC7, STAT6, LRP12, SERTAD3, ITGB4, HSPB1, LDHA, ACLY, ADCY3, RAB27B, H1-4, IARS1, SIX1, BTAF1, UBQLN1, EFEMP2, CD81, IMMT, APMAP, GRN, LRP1B, HYI, NOS3, CTHRC1, CALHM4, PUF60, FN1, FSTL5, CCDC91, ZMAT4, DOC2B, GATAD2B, BMI1, SLC9A1, ZMYM2, MSI1, DNM2, FAM149B1, CITED2, TMEM216, HMG20A, MAP2K1, COL3A1, FSIP2, SMC2, POGLUT2, UPK3BL1, LSR, TRIB2, MKI67, ALDOA, OTX2, GADD45GIP1, DHX16, TMEM17, CTNNB1, MID2, TSPAN3, FKBP1A, PCBD1, VSIG8, THBS1, CEBPB, GFAP, RNF20, ALDH2, SPRED1, PARVG, GNB2, HPCA, NUP58, PAK1, P4HA1, ZFAND4, RPH3AL, HEPHL1, FUBP3, RTCA, TFAP4, GLB1L2, CSAG2, ELK1, LGALS9, RSPH14, GLRB, DCUN1D5, DDX39A, EEF1G, GSN, TNXB, TMBIM6, FBXO2, ZNF641, LSM14A, HNRNPK, DOC2A, RPSA, SHARPIN, ALG12, UNKL, ADARB1, SORT1, OLFM2, IPPK, LYG2, NKRF, PDS5A, SYNE2, SMURF1, UBE2E1, SLC6A6, MAN2C1, WBP11, FCGBP, UBQLN2, ITPRIP, TRIP6, EDEM1, IFI35, NUPR1, PGAP6, POT1, ZFR, RHBDD2, ESR1, H4C16, SGPP1, LARP1, PNMA3, BACE1, FGFR3, FIP1L1, POP1, RCC1L, CANX, OLFM3, RPL23, OSBPL8, RHOA, EHD4, PRMT6, H2BC9, HNRNPUL2, RPL7L1, HMGA1, MPST, ATPAF2, AGRN, MT2A, LOXL1, NSUN4, DBH, GSTA4, ATXN3, AQP1, CCDC59, NR1I2, PRM2, KIAA1217, MOV10, DPP6, TTC3, ATXN1, DAPK1, ALDH1A1, LOX, USP4, MANEAL, RYBP, DCAF7, CARD16, NETO2, DBF4B, PRKAB2, SLC16A3, TMPPE, DSG4, UBE2I, RAI1, MAPT, BASP1, COL15A1, WDR83, TSPAN6, ANKRD11, LDLRAD4, TMEM231, GABRB3, APOL4, HLA-C, WBP4, RARA, NEU2, OPA1, MSI2, ALDH16A1, COL6A2, HTRA2, DNAJC19, ATP5F1A, CISD2, MYO15B, IFI27L1, MOB2, ACY1, TERF2IP, RNF11, IFI27, FOXL2, PMP22, LMNA, BDH2, UBE4A, PPME1, EEF1A1, XRCC6, NOMO3, CELF1, TIMM50, CUL4B, ZYX, AKT2, VPS26B, YWHAZ, LSM8, DIPK1A, KLF10, UBQLN4, CDK5, ERI3, PAPLN, MRPL21, NMUR2, MORN1, ADAMTSL4, PHB1, MRPS18A, TMPRSS5, EIF2AK3, MRPL3, JPH3, PSME3, ZDHHC17, COP1, TARDBP, IL21, TPT1, GPR21, DMRT3, KCTD21, CFTR, FABP4, LRRC15, HSPA14, KIF1B, ASIC4, SNTA1, CLPTM1, ATF7IP, FBLN1, SORCS1, ARSA, RPTOR, POGZ, RPL38, GRIN2C, MACROH2A1, SAFB2, HAX1, SUFU, GLRX3, NSDHL, CHTOP, SMPD4, TOR1A, STUB1, TRMT2A, CUL3, DNAJC9, KCNK3, CCNG1, THY1, DYRK1A, DET1, ACTA2, DNALI1, SENP5, PACC1, CTBP1, TCF4, PYCARD, ERN1, LTBP1, KCNC4, SARS1, APBB2, POMGNT2, TTF1, AIM2, GPR22, TESC, TCEA3, LRSAM1, NR2C2AP, STK40, LGALS1, LARP7, UXT, BAG6, HSPA2, EXOSC8, CFH, ABCA3, COL1A2, IRF1, DYNLT3, E2F3, ZDHHC5, TFAP2C, AIRIM, RANBP9, SCNM1, MEOX2, RPL15, IRF3, CMSS1, JPT2, LRRK2, MRPL24, LAMA5, EYA2, DNAAF2, TMF1, TOX3, HTT, LPAR1, KRAS, RMND5B, DDX52, TTF2, EEF1B2, TSNAX, NDUFV2, GLUL, YARS1, APOC4, C1QC, PIAS1, MACF1, FHL2, ACTN4, WFS1, EIF2S3, IRF4, KHSRP, THRAP3, PDZD8, ALG9, ACSL4, POTEF, DIAPH1, SLC15A4, PEBP1, TMX2, SLAMF7, RALY, FBLN5, RBMX, CCDC80, CPE, KRT6C, CAVIN1, COL11A1, IFI27L2, GJA8, CHST10, TRIM29, PHYH, FBLN2, SHISA5, SCRIB, NUP205, RBM14, MOB3C, S100A3, PELI1, KLF11, KHDRBS3, CCT7, NRAS, BANP, ENPP2, PILRA, EFEMP1, ZFP36L1, TFAP2A, ATXN2L, ADGRE5, DST, LCOR, DLG1, HSPD1, POMT2, COL1A1, FLVCR1, ADGRG5, CLINT1, TARBP2, VARS1, TUBB2A, PRPS1, UFSP2, BSCL2, LOXL3, ZNF326, SRPK2, POMGNT1, HK2, FEZ1, GATA3, RERE, FAM149A, DARS2, CD248, CNNM1, PES1, NR4A1, TOP2A, PRKRA, RPH3A, RPL10A, COL23A1, PLSCR3, HSPA5, CCN5, TXNDC15, ATP2A3, DYNLT1, MRPL38, IKBKB

Column: jciinsight-11-190445-s266.xlsx-Tabelle1-Unnamed_2
Genes (60): KHDRBS3, NR2C2AP, STRBP, LRSAM1, ZMAT4, CUL3, PRKRA, GJA8, ALDH1A1, GLRX3, SLC9A1, FOXL2, ANKRD11, UBE2I, DYNLT3, CCDC91, IFI27, ATPAF2, TRIB2, AIRIM, ADAMTSL4, TCF4, TESC, ADARB1, HMG20A, HDAC7, PARVG, MEOX2, UBQLN1, LATS1, ASIC4, RPH3AL, MYOC, SCNM1, WBP11, DYNLT1, PRKAB2, PNMA3, CITED2, SAAL1, APOC4, HSPB1, RSPH14, HNRNPK, RAI1, STUB1, TARBP2, BANP, FAM9B, RAB27B, MID2, UBQLN2, MYO15B, OLFM3, OTX2, HPCA, ENPP2, PSME3, TFAP2C, SLC16A3

Column: jciinsight-11-190445-s269.xlsx-Tabelle1-Differentially_expressed_genes_in_PLWH_iNs_between_IFI27_high_and_IFI27_low_expressing_donors
Genes (194): IGSF9B, SH3BGRL2, NRG1, SPESP1, PARP10, IFI27, TPRN, MYD88, CARD10, NKD1, RETSAT, CTBP2, ZNRF3, JAG2, COBL, CACHD1, ELAVL4, CDHR1, OGFR, CASZ1, NPTX2, REEP1, GRIA4, LRP8, IGF2BP3, MYCL, ANKS1B, TPD52L1, TUBA1B, STUM, GPRC5B, ARHGEF19, RAP1GAP2, CBLN2, FSCN2, SPECC1, ROR2, SPOCK1, GAP43, KCNIP2, ISLR, LSM11, KCNH8, CELF4, PARP12, TUBB2B, IRAG1, MECOM, LINGO1, ENGASE, MMP11, DLG5, MNX1, MPP3, PRR36, KIF5A, PLAAT4, ISYNA1, ROBO2, PDGFD, RBFOX1, NPNT, CHGA, ENPP4, MCAM, SHC2, PRELID2, NELL2, MTSS2, EEF1A2, THBS2, CPNE4, MYADM, SLC25A22, SLC1A2, GLCE, FNDC5, NOX5, L1CAM, HOXB6, SMOC1, INHBB, HDAC5, NOVA2, TAPBP, SLC6A3, AKAIN1, RYR1, ITGA6, GALNT14, PPP1R17, NAALAD2, GCOM1, NT5DC3, DPF3, SAMD11, LRIG1, DIXDC1, CNTN4, PCDHGB4, PDE1A, THY1, ITGA7, CGN, ONECUT2, CNTNAP1, POU2F2, UGT3A1, APOL6, CCDC85A, ALDOC, SH3BP4, SCUBE1, CDH12, LDLRAP1, ADGRE2, BHLHE22, DIRAS3, CRHR2, IQCN, ALK, HUNK, CNTNAP2, BIN3, TSPAN15, GNG4, PNPLA2, ISLR2, CSRP1, NOL4, FSTL4, WFIKKN2, TST, ANK1, LOXL1, VWCE, TMEM176B, CCDC69, IFIH1, GPR37L1, CACNA1D, TBX5, SV2A, NAP1L2, DDX60, PCSK2, TENM2, BTG1, MAN1A1, ITGA11, ENPP5, BCL2, MGAT5, ZNF215, ZNF337, AKR1C1, SCN1B, CTXND1, GBP5, LMX1B, GAL, TMEM179, LRRTM1, RAI1, PCDH9, ST8SIA3, TLX1, MEX3B, RAVER2, BOC, PHLDB1, IGSF1, HPCA, TRHDE, ICAM1, PPP2R1B, IRF1, TUSC3, MEGF6, ASIC4, LINGO4, RIMBP2, TSPAN18, TENT5C, NTN1, FZD6, FAM163A, PCDHGB2, NRXN3, CGNL1, INA, PLA2G4B, EPHB6, RCAN3
